Gene lists read by software from the paper's tables and supplementary files (Rummagene). Names were converted to human gene symbols, whatever the organism studied; row order is not kept.

Genes (14): PPARG, WT1, MYC, TFAP2C, MYB, E2F4, KLF4, CREB1, TCF3, E2F1, RUNX1, EGR1, SRF, HNF4A
Column: pone.0110934.s005.xlsx-Enriched_Transcription_Factors-Ang_II_vs_Control_3h; pone.0110934.s005.xlsx-Ang_II_vs_Control_3h-BOTH
Caption: Transfac databases. The set lists of enriched TFs are depicted in Table S16 in **File S5**  Table S16: Venn diagrams showing the enriched transcription factors (TFs) overlapped among the experimental comparisons. Venn diagrams were constructed using the top 100 enriched TFs disclosed at both ChEA and Transfac databases in order to identify significant enriched transcription factors across the experimental comparisons.(XLSX)  Click here for additional data file

Genes (9): E2F1, TFAP2A, SPI1, PPARG, JUN, RUNX1, TCF3, EGR1, MYC
Column: pone.0110934.s005.xlsx-Enriched_Transcription_Factors-Ang_II_Los_vs_Ang_II_3h; pone.0110934.s005.xlsx-Ang_II_Los_vs_Ang_II_3h-BOTH

Genes (11): SPI1, RUNX1, E2F1, EGR1, KLF5, MYC, CREM, ELK1, KLF4, FOXA2, SMAD4
Column: pone.0110934.s005.xlsx-Enriched_Transcription_Factors-Ang_II_PD_vs_Ang_II_3h; pone.0110934.s005.xlsx-Ang_II_PD_vs_Ang_II_3h-BOTH

Genes (18): E2F1, RUNX1, HIF1A, GATA1, ETS1, NR1I2, WT1, TFAP2C, TP53, GATA2, SPI1, TFAP2A, ELK1, EGR1, SMAD4, CREB1, MYC, PPARG
Column: pone.0110934.s005.xlsx-Enriched_Transcription_Factors-Ang_II_vs_Control_6h; pone.0110934.s005.xlsx-Ang_II_vs_Control_6h-BOTH

Genes (14): GATA2, RUNX1, CREB1, E2F1, WT1, EGR1, MYC, CEBPB, SMAD4, ETS1, PPARG, MYB, TP53, HNF4A
Column: pone.0110934.s005.xlsx-Enriched_Transcription_Factors-Ang_II_Los_vs_Ang_II_6h; pone.0110934.s005.xlsx-Ang_II_Los_vs_Ang_II_6h-BOTH

Genes (6): HNF4A, IKZF1, E2F1, MYC, PPARG, SMAD4
Column: pone.0110934.s005.xlsx-Enriched_Transcription_Factors-Ang_II_PD_vs_Ang_II_6h; pone.0110934.s005.xlsx-Ang_II_PD_vs_Ang_II_6h-BOTH

Genes (69): SIN3B, PPARD, MYC, ZFP42, KDM5B, SMAD2, TFAP2C, RUNX1, SRF, CREB1, MTF2, FLI1, GFI1B, WT1, MYB, RCOR3, EGR1, SIN3A, TET1, NFE2L2, SMAD3, MEIS1, EOMES, REST, PRDM14, ZFX, DACH1, SUZ12, THAP11, CHD1, TCF3, SOX2, SALL4, KLF4, SETDB1, CCND1, PPARG, PHF8, SMARCA4, SOX17, FOXP3, NR0B1, TRIM28, ETS1, CLOCK, GATA1, ERG, AR, FOXA2, RAD21, TBX3, HNF4A, ESRRB, POU5F1, TBX5, E2F1, SPI1, GATA2, PDX1, TAL1, CUX1, E2F4, NANOG, YAP1, STAT3, CNOT3, CREM, MITF, MYCN
Column: pone.0110934.s005.xlsx-Ang_II_vs_Control_3h-Unnamed_1

Genes (59): SMAD1, SOX2, GATA2, SIN3B, PAX3, CDX2, GATA1, GFI1B, TCF3, PHF8, SRF, MYC, CTNNB1, RNF2, KLF1, SOX17, CIITA, ERG, ZFP42, ZFX, KLF4, SUZ12, FLI1, HNF4A, CREB1, MEIS1, SPI1, FOXA2, VDR, EGR1, JUN, NANOG, SALL4, MITF, RUNX1, PRDM14, CUX1, CCND1, EOMES, E2F1, TAL1, AR, TFAP2A, CLOCK, SMAD4, SETDB1, YAP1, CTCF, E2F4, MYCN, PPARG, PPARD, WT1, SIN3A, TBX5, DACH1, REST, POU5F1, CREM
Column: pone.0110934.s005.xlsx-Ang_II_Los_vs_Ang_II_3h-Unnamed_1

Genes (66): RNF2, SETDB1, CREM, POU5F1, HNF4A, TRIM28, TCF3, EOMES, CDX2, EGR1, SMARCA4, RARG, E2F4, NR0B1, TBX3, MITF, SOX2, NACC1, RCOR2, NOTCH1, FOXP2, DNAJC2, EP300, ELK1, ESR2, AR, SPI1, RUNX1, EWSR1, NANOG, ERG, JARID2, HIF1A, MTF2, EZH2, STAT4, CREB1, KLF2, GATA2, KLF5, MYC, FOXA2, RAD21, CTNNB1, REST, SUZ12, MYCN, SMAD2, GATA3, PPARG, SALL4, SIN3B, ESR1, FLI1, E2F1, KLF4, CCND1, STAT3, SMAD3, SMAD4, CEBPB, NFE2L2, TBX5, KDM5B, WT1, PAX3
Column: pone.0110934.s005.xlsx-Ang_II_PD_vs_Ang_II_3h-Unnamed_1

Genes (71): NR1I2, FOXP3, SUZ12, TBX5, HOXB4, PDX1, PRDM14, PADI4, FOXA2, GFI1B, GATA4, TCF3, RUNX1, MTF2, ZFP42, E2F4, SIN3B, SPI1, TFAP2A, RCOR3, CREM, MYCN, YAP1, CCND1, AR, GATA1, SETDB1, GATA2, TFAP2C, TRIM28, NANOG, MYC, EP300, HNF4A, EOMES, PPARD, SALL4, ERG, TAL1, FLI1, CDX2, STAT4, SOX2, CHD1, SOX17, MITF, SIN3A, POU5F1, KLF4, HIF1A, CREB1, SMAD4, MYB, ELK1, TP53, ESRRB, KDM5B, CUX1, EGR1, PHF8, SMAD3, NFE2L2, SMAD2, CNOT3, ETS1, PPARG, WT1, CTNNB1, ZFX, CLOCK, E2F1
Column: pone.0110934.s005.xlsx-Ang_II_vs_Control_6h-Unnamed_1

Genes (69): EZH2, AR, MYB, CCND1, HOXB4, KLF4, PPARG, CEBPB, RNF2, WT1, CNOT3, KDM5B, SMAD2, SUZ12, MYCN, RUNX1, E2F4, TFAP2A, TCF3, TRIM28, EOMES, ZFX, NR0B1, SMARCA4, SMAD4, MITF, GFI1B, YAP1, EGR1, GATA2, EP300, SOX17, PPARD, MYC, FLI1, GATA1, CREB1, MTF2, NFE2L2, RARG, FOXA2, ESR2, NR1I2, SOX2, ETS1, PDX1, POU5F1, SETDB1, PHC1, TAL1, FOXP3, TP53, CREM, SMAD3, TBX5, SIN3B, RCOR3, PADI4, CLOCK, CUX1, TBX3, LMO2, PRDM14, E2F1, ESRRB, HNF4A, SPI1, NANOG, ERG
Column: pone.0110934.s005.xlsx-Ang_II_Los_vs_Ang_II_6h-Unnamed_1

Genes (50): TFAP2A, RCOR3, GATA1, NFE2L2, RNF2, EGR1, STAT4, FOXP2, TP53, FOXA2, CDKN2AIP, EOMES, NANOG, MYC, EZH2, SUZ12, RAD21, PRDM14, E2F1, RUNX1, SOX2, RCOR2, EWSR1, PPARG, IKZF1, PPARD, SOX17, PAX3, AR, SETDB1, WT1, SMAD4, NOTCH1, HNF4A, CUX1, ESR1, CNOT3, EED, IRF8, NR1I2, POU5F1, GATA2, FLI1, MTF2, TET1, GATA3, SMAD2, JARID2, SMAD3, RARG
Column: pone.0110934.s005.xlsx-Ang_II_PD_vs_Ang_II_6h-Unnamed_1

Paper: PMC4217762
